Gene lists read by software from the paper's tables and supplementary files (Rummagene). Names were converted to human gene symbols, whatever the organism studied; row order is not kept.

Genes (5): CD28, CTLA4, CXCL10, CXCL9, CXCR3
Column: res-136-473-s014.pdf-2-Target_antigen

Genes (6): CCR2, CD14, CD8A, CXCR3, ITGB1, PTPRC
Column: res-136-473-s014.pdf-3-Unnamed_0

Paper: PMC11867805
